Paper: PMC13597061
Source: Rummagene, which extracts columns of genes from supplementary tables. Genes are given as human symbols even where the study used another organism, and not in the table's order.

Column: v1.xml-TABLE_3-Gene_symbol
Genes (8): GABRG3, HERC2, UBE3A, GABRA5, GABRB3, NDN, NIPA1, CHRNA7
